Gene lists read by software from the paper's tables and supplementary files (Rummagene). Names were converted to human gene symbols, whatever the organism studied; row order is not kept.

Genes (19): PPIA BID C5 TXN CA1 KRT82 CTSD KRT2 PRDX1 CSN1S1 AMY1B RPS27A ALB KRT10 GSTP1 ADH1A KRT1 KRT9 KRT15
Column: 41467_2024_45356_MOESM4_ESM.xlsx-Trypsin_HCD-Gene

Genes (9): PRDX1 KRT10 RPS27A KRT1 PPIA HBA2 KRT9 KRT2 CSN1S1
Column: 41467_2024_45356_MOESM4_ESM.xlsx-GluC_HCD-Gene

Genes (42): CTSD EGF HARS1 KRT81 KRT2 PPIA KRT9 CAT PDGFB PRSS1 ADH1A GSTP1 KRT15 KRT32 UBE2C KRT37 ALB KRT35 LEP LYZ C5 KRT82 ANXA5 KRT38 CSN1S1 KRT1 KRT10 LTF TXN KRT31 KRT85 HBB TF CKM KRT84 BID PRDX1 RPS27A KRT34 CYB5A RBP4 AMY1B
Column: 41467_2024_45356_MOESM4_ESM.xlsx-Open_psm_trypsin-Gene

Paper: PMC10850085
